Source: Rummagene, which extracts columns of genes from supplementary tables. Genes are given as human symbols even where the study used another organism, and not in the table's order.

Genes (17): TNFRSF14 TLR1 SENP7 IL13 SH2B3 PLCL1 DYNAP TNFAIP3 IL7R SBNO1 IL6R OTULINL INPP5D GSAP ALOX15 SLC15A2 FLG
Column: NIHMS74439-supplement-Supplementary_tables.xlsx-ST3-Unnamed_16
Caption: tested for association with allergic disease 8,307,659 genetic variants that passed quality control filters (**Supplementary Table 1**)

Genes (25): CD247 GATA3 ZNF217 MAP3K14 RACGAP1 SENP7 TLR1 OTULINL TRAF1 THEMIS BCAS4 D2HGDH ID2 TNFAIP3 RUNX1 NFKBIA COQ8A PTGER4 ADO LRRC32 FOXO1 C2CD4D IL15RA RYBP MTRFR
Column: NIHMS74439-supplement-Supplementary_tables.xlsx-ST3-Unnamed_18
Caption: tested for association with allergic disease 8,307,659 genetic variants that passed quality control filters (**Supplementary Table 1**)

Genes (21): PLCL1 ALOX15 GSDMB SBNO1 GPANK1 TNFRSF14 GSAP SENP7 PRRC2A INPP5D IL13 ZPBP2 DYNAP IL7R TLR1 TNFAIP3 OTULINL FLG SH2B3 SLC15A2 IL6R
Column: NIHMS74439-supplement-Supplementary_tables.xlsx-ST12-Unnamed_5
Caption: tested for association with allergic disease 8,307,659 genetic variants that passed quality control filters (**Supplementary Table 1**)

Genes (109): TEF SMARCE1 AAGAB PPOX HLA-DQA1 STMN3 PMM1 ACTR1A IL18R1 FBXW2 SENP7 PRORP KMT5A CAMK4 USF1 SIK2 C1orf54 TSLP RFTN2 NFKBIA INPP5D SLC68A1 AQP5 BCL6 IQCB1 STAT6 CRTC3 TLR1 RAB24 SUOX SLC15A2 IL33R FAM177A1 TNFRSF14 POLR3H PITPNM2 SNX32 TOMM40L EAF2 BLTP1 PPP2R1B RASA2 RTF1 IL2RA ARHGAP15 F11R SLC22A5 PTGER4 JAZF1 CCR7 TOB2 RPRD2 PLCL1 NAB2 PHF5A CD247 OGFOD2 ERBB3 MARS2 MYL6B IL7R COQ10A THEM4 ERMP1 MEI1 PA2G4 IQGAP1 TARS2 GSDMB RGS14 MPHOSPH9 ARL6IP4 NDFIP1 IL18RAP EFEMP2 OVOL1 SNU13 IKZF3 SLC22A4 RUNX3 CDK2AP1 SLC67A2 B4GALT3 RERE SBNO1 CSDC2 CCDC134 ARL3 FCER1G HLA-C ABCB9 HDAC3 SPATA32 SLC25A46 ITPKA GNGT2 PPP2R3C ACO2 CD86 ZPBP2 SPPL3 WDR36 ADAMTS4 BOLL RPS26 PIGN ORMDL3 IL6R HDAC7
Column: NIHMS74439-supplement-Supplementary_tables.xlsx-ST14-Unnamed_5; NIHMS74439-supplement-Supplementary_tables.xlsx-ST27-Supplementary_Table_27_Directional_effect_on_gene_expression_for_the_allergy_protective_allele_of_sentinel_risk_variants
Caption: tested for association with allergic disease 8,307,659 genetic variants that passed quality control filters (**Supplementary Table 1**)

Genes (119): RTF1 EFEMP2 CCDC134 TSLP RUNX3 TLR1 SLC22A4 PTGER4 GSAP CDK2AP1 ORMDL3 IL18R1 KMT5A SLC67A2 JAZF1 SBNO1 SENP7 ACO2 IL13 MPHOSPH9 NFKBIA SH2B3 CCR7 IL7R SNU13 RPS26 ABCB9 RPRD2 NDFIP1 SLC25A46 ITPKA CAMK4 OGFOD2 SIK2 CD86 AAGAB FCER1G GNGT2 C1orf54 ERBB3 ARL6IP4 ARHGAP15 BLTP1 RFTN2 THEM4 MYL6B EAF2 IKZF3 B4GALT3 SMARCE1 SPATA32 TNFRSF14 WDR36 IQGAP1 PA2G4 TOMM40L HLA-DQA1 F11R BCL6 HDAC7 SPPL3 RASA2 CSDC2 INPP5D IL2RA MARS2 HDAC3 SUOX BOLL ERMP1 IL33R AQP5 TNFAIP3 HLA-C STMN3 OTULINL ACTR1A PPP2R3C FAM177A1 FLG RERE PPOX ARL3 STAT6 SLC68A1 RGS14 OVOL1 MEI1 TARS2 PPP2R1B PLCL1 SNX32 PIGN PITPNM2 TEF RAB24 FBXW2 SLC15A2 CD247 COQ10A POLR3H PMM1 GPANK1 IL6R DYNAP PHF5A NAB2 IQCB1 ALOX15 CRTC3 ZPBP2 PRRC2A TOB2 GSDMB USF1 PRORP SLC22A5 ADAMTS4 IL18RAP
Column: NIHMS74439-supplement-Supplementary_tables.xlsx-ST15-Supplementary_Table_15_Summary_of_evidence_linking_sentinel_risk_variants_to_plausible_target_genes
Caption: tested for association with allergic disease 8,307,659 genetic variants that passed quality control filters (**Supplementary Table 1**)

Genes (9): INPP5D IL33R IL6R PTGER4 TSLP STAT6 FLG NDFIP1 IL13
Column: NIHMS74439-supplement-Supplementary_tables.xlsx-ST24-Supplementary_Table_24_Genes_that_are_the_target_of_drugs_considered_for_the_treatment_of_allergic_diseases
Caption: tested for association with allergic disease 8,307,659 genetic variants that passed quality control filters (**Supplementary Table 1**)

Genes (16): IL2RA PHF5A SIK2 RGS14 RUNX3 PPOX GSAP IL18R1 ERBB3 MARS2 F11R TARS2 IL18RAP BCL6 CCR7 ADAMTS4
Column: NIHMS74439-supplement-Supplementary_tables.xlsx-ST26-Supplementary_Table_26_Genes_that_are_the_target_of_drugs_considered_for_the_treatment_of_other_diseases
Caption: tested for association with allergic disease 8,307,659 genetic variants that passed quality control filters (**Supplementary Table 1**)

Paper: PMC5989923
